Paper: PMC8419339
Gene lists read by software from the paper's tables and supplementary files (Rummagene). Names were converted to human gene symbols, whatever the organism studied; row order is not kept.

Column: fonc-11-717616.nxml--Case
Caption: the NOTCH3 gene because of the low gene expression value as FPKM < 1.0 (**Table 2**)  Mutations analyzed by massive parallel sequencing of DNA and RNA sequencingSETD2PAX5NOTCH3TET2RUNX1NF1SH2B3
Genes (5): PAX5 RUNX1 KMT2A RUNX2 RUNX3

Column: DataSheet_1.docx-2-Gene
Caption: reads (FPKM). Utilizing these tools, we finally selected 251 AML- and 117 B-ALL–specific genes (**Supplementary Table S1**)  Click here for additional data file
Genes (239): NAGK RAC2 TYROBP CTSA GPI PGD PRG2 IFI44 CYBB RAB7A CST7 PLXNA3 FGR SLC7A7 PLCB2 HSH2D CITED2 SAMHD1 MYADM ITPK1 SERPINA1 SEC11A ITGAL CTSZ LST1 FGL2 EMB APMAP PLSCR1 CFLAR PLEK MAPK14 CD68 HGF GLIPR1 RAB31 WAS PTPRC LTA4H VAT1 APP NCF2 TKT C3AR1 LTF ELMO1 SULF2 ANXA6 CORO1A EVI2B VSIR CD33 IFI30 MBOAT7 VMP1 PSAP RNASE3 HDC S100A12 WARS1 MS4A6A DOCK2 HBA2 ASAH1 LYZ PYGL KIAA0930 MYO1G VASP SAT1 SLC2A3 LILRB2 HBB RGS2 FNDC3B ELANE GLIPR2 CTSG ZFP36 RNASE2 NCOA4 SVIL MS4A3 MPO FOSL2 MYD88 PRAM1 PADI4 STAT1 BST2 LY6E CTSS SELL MYC ALOX5AP CTSD TMBIM1 FCGR2A PRKCD TSPOAP1 HSD17B11 CDC50A MYO1F S100A6 TRAF3IP3 ITGB2 MPEG1 CSTA SPI1 IFI44L IL10RA LSP1 RAB27A ARAP1 FLNA COTL1 SIRPB1 HBA1 STOM RHOG PTPN6 BIN2 CD44 ADIPOR1 HBD S100A10 SDCBP DEFA3 ADA2 TPP1 GRB2 CD14 VAMP8 IRF7 AHNAK ARRB2 KCNAB2 XAF1 PRTN3 MX1 APLP2 CD36 DEFA4 MMP8 GCA S100A8 VCAN S100A11 ARL6IP5 TALDO1 ADCY7 PLD3 CLEC12A LCP1 NFE2 ANKRD44 CLEC5A STXBP2 MAN2B1 RTN3 ZEB2 ANTXR2 SCPEP1 AHSP SLC11A1 IFI6 LYN SLC25A37 HK3 TNFAIP8 NADK ANXA1 CDKN1A S100A4 NUCB2 EFHD2 MRPL33 AZU1 MCL1 ANXA2 ACTN1 SORL1 CTSB HBG2 FOS ITGAM JAML FTL SRGN S100A9 CLC SPN LYST CFP VIM MNDA PAK1 JUNB ITGAX SLC4A1 SLC16A3 IRF9 STAT2 PGLYRP1 GRN TNFRSF1B ARPC1B ALOX5 TSPO GLUL CSF1R YWHAH ALAS2 RFLNB G6PD LAMP2 UNC13D ATG16L2 CSF3R PLAC8 FCER1G SERPINB1 TNFAIP2 HCST EPX CA1 FLOT2 ZYX FBXL5 LGALS1 FCN1 AGTRAP MFSD1 P4HB CD63 CTSC CPNE3 TAGLN2 PLP2

Column: DataSheet_1.docx-2-Gene_1
Caption: reads (FPKM). Utilizing these tools, we finally selected 251 AML- and 117 B-ALL–specific genes (**Supplementary Table S1**)  Click here for additional data file
Genes (112): DPEP1 PRDX1 ADGRF1 ABCD4 CD79A ZFP36L1 CD79B PSMA6 FPGS CDK9 MLXIP YBX3 SOCS2 DENND3 HLA-DOA BAALC ABHD17B FHL1 MDM2 TBCD TCF3 SNX8 IRAG2 CD81 IFI16 LIMD1 SLC2A5 TCF12 JUP CLEC11A EMP1 DDX11 H1-2 RCBTB1 MZB1 SEPTIN9 LPAR6 HLA-F TSPAN7 MSH6 CD69 HLA-DQA1 AP1B1 RFX5 EDEM1 SSBP2 HDAC7 TCL1A CD52 TCF4 PARP1 SH2D3C H1-0 DDR1 CCND3 ERG BLNK CD9 ITGA6 ELK3 MARCKSL1 PTPN18 FBXW7 GAB1 MSI2 SLC38A1 ARHGEF7 SLC44A2 TAPT1 STAG3 PPIP5K2 HSPB1 VPREB1 LEF1 SORBS3 XBP1 CD22 GSN UBASH3B EVL PXDN RAG2 ECM1 CD34 CHD3 BTNL9 ERGIC1 CIAO3 H2BC12 TP53INP1 SPATS2L FCMR C12orf57 CD19 SPTBN1 HPS4 NPIPB3 PBXIP1 ENG ZCCHC7 MEF2C S100A16 DDIT4 GBP4 CHST15 CSNK1E S100A13 SH3BP5 TOP2B RAG1 CCN2 DNTT
